Gene lists read by software from the paper's tables and supplementary files (Rummagene). Names were converted to human gene symbols, whatever the organism studied; row order is not kept.

Genes (9): ADRB2, CHI3L1, CTNNA3, IL10, IL33R, IL4, PPARG, RAD50, SEMA3D
Column: v1.xml-Table_1-Gene

Genes (6): ADAM33, CDHR3, CRTAM, IL10, IL9, SIGLEC1
Column: v1.xml-Table_2-Gene

Genes (7): ALOX5, CMTR1, FCER2, LTA4H, LTC4S, P2RX7, ST13
Column: v1.xml-Table_3-Gene

Paper: PMC5642928
